Source: Rummagene, which extracts columns of genes from supplementary tables. Genes are given as human symbols even where the study used another organism, and not in the table's order.

Genes (7): UBE3A, MECP2, POGZ, ANK2, CHD8, SHANK3, FMR1
Column: zr-42-6-800.nxml--Genes

Paper: PMC8645879
